Gene lists read by software from the paper's tables and supplementary files (Rummagene). Names were converted to human gene symbols, whatever the organism studied; row order is not kept.

Genes (16): ACADVL, ACOX1, ANGPTL4, DGAT1, FGF21, GAPDH, HMGCS2, INSR, IRS1, PC, PCK1, PPARA, PPARD, RPS9, TNF, UXT
Column: 40104_2017_196_MOESM1_ESM.docx-0-Gene

Genes (13): ACADVL, ACOX1, ANGPTL4, DGAT1, FGF21, HMGCS2, INSR, IRS1, PC, PCK1, PPARA, PPARD, TNF
Column: 40104_2017_196_MOESM1_ESM.docx-1-Symbol; 40104_2017_196_MOESM1_ESM.docx-3-Gene

Genes (15): ACADVL, ACOX1, ANGPTL4, DGAT1, FGF21, GAPDH, HMGCS2, INSR, IRS1, PC, PCK1, PPARA, PPARD, TNF, UXT
Column: 40104_2017_196_MOESM1_ESM.docx-2-Gene

Paper: PMC5537929
